Paper: PMC12513173
Source: Rummagene, which extracts columns of genes from supplementary tables. Genes are given as human symbols even where the study used another organism, and not in the table's order.

Column: supporting_information_bbaf532.xlsx-Table_S5-Table_S5_Importance_scores_of_molecules_from_a_random_forest_model
Genes (37): AMH ANKRD30A ASPN ATP12A C11orf87 CA1 CARTPT CDC20 CENPA COL10A1 COL11A1 COMP CRYGD CTHRC1 FABP7 HOXB5 IGSF1 IL31RA KIF18B KRT9 LEFTY2 MUC5AC MYBL2 NEIL3 NOX4 SFRP4 SLC5A8 ST6GALNAC5 STMN2 SULT1E1 TRIM31 TROAP UBE2C UGT2B15 VGF WDR72 ZIC5

Column: supporting_information_bbaf532.xlsx-Table_S7-Table_S7_The_information_of_the_nodes_in_the_each_disease-related_conmmunities
Genes (71): ABHD11 ASPG BCAS3 C11orf87 C20orf202 CCSER1 CEACAM6 CEP68 CRTAC1 CTAG1B CTBP1 CTBP2 DMRTB1 FOXP2 GAS2L2 GCM2 GLRX3 GOLGA6A HOXB5 IKZF1 KDM1A KLHL38 KNSTRN KRTAP10-6 KRTAP4-4 KRTAP4-5 KRTAP5-2 LCE1E LCE1F LCE2C LCE3B LCE3E LCE4A LITAF MAPRE1 MAPRE2 MAPRE3 MARCHF7 MYOZ1 NEK6 NOL4 NOL4L PAX6 PDE4DIP PLCB1 PSMC3 QARS1 RAMAC RUSC1 SHC3 SLC15A2 SNRPC SPAG8 SPDYE2 SPDYE2B SUOX TGIF1 TP53BP2 TRAF4 TRAIP TRIB3 TROAP TSHZ3 TXN2 UFSP1 USP20 VEZF1 VPS52 WWOX ZIC1 ZNF774

Column: supporting_information_bbaf532.xlsx-Table_S9-Table_S9_The_information_on_the_key_nodes_in_validation_set
Genes (48): BCAS3 C11orf87 CTBP2 DMRTB1 FOXP2 GAS2L2 GCM2 GLRX3 HOXB5 IKZF1 KDM1A KLHL38 KRTAP10-6 KRTAP4-4 KRTAP4-5 KRTAP5-2 LCE1E LCE1F LCE2C LCE3E LCE4A LITAF MAPRE1 MAPRE2 MAPRE3 MYOZ1 NEK6 NOL4 PAX6 PLCB1 PSMC3 RUSC1 SHC3 SNRPC SPAG8 SUOX TP53BP2 TRAF4 TRIB3 TROAP TSHZ3 TXN2 UFSP1 USP20 VEZF1 VPS52 ZIC1 ZNF774
